Paper: PMC8346627
Source: Rummagene, which extracts columns of genes from supplementary tables. Genes are given as human symbols even where the study used another organism, and not in the table's order.

Column: 41598_2021_94564_MOESM2_ESM.csv--0
Caption: when dependence penalty was incorporated and not incorporated into the overall cost function (Fig. **S2**)  Supplementary Table S1
Genes (16): TTK, ACVR1, DAPK1, EPHA7, AXL, PLK4, STK10, IKBKE, TSSK1B, MARK1, PIP5K1A, PTK2B, LYN, KIT, BTK, STK17B

Column: 41598_2021_94564_MOESM2_ESM.csv--1
Caption: when dependence penalty was incorporated and not incorporated into the overall cost function (Fig. **S2**)  Supplementary Table S1
Genes (34): WEE1, GAK, DCLK2, MARK3, PIK3CA, PKN2, FER, MYO3B, CDC42BPB, BRSK2, FGFR4, SLC12A7, SIK1, PTK6, CAMK2G, RIOK3, EPHA3, NEK7, CLK1, TNIK, NEK2, PLK3, IGF1R, FGFR2, CDC42BPA, BLK, MYLK, NEK6, NUAK1, PRKX, GSK3B, LTK, EPHB4, PHKG1

Column: 41598_2021_94564_MOESM2_ESM.csv--2
Caption: when dependence penalty was incorporated and not incorporated into the overall cost function (Fig. **S2**)  Supplementary Table S1
Genes (16): PIP4K2B, STK26, LIMK1, PAK3, MAPKAPK5, SRMS, AKT3, NLK, ERBB2, ACVRL1, SYK, MYO3A, STK16, AKT2, CSNK1G3, MARK4

Column: 41598_2021_94564_MOESM2_ESM.csv--3
Caption: when dependence penalty was incorporated and not incorporated into the overall cost function (Fig. **S2**)  Supplementary Table S1
Genes (24): STK38L, HCK, CDK3, MAPK7, CAMK2B, MAP3K9, CDK5, BRSK1, CDK16, PIM1, EIF2AK2, CDK18, DCLK1, LIMK2, PLK1, MAPKAPK2, STK25, FRK, ERBB4, CHEK1, TYRO3, STK32C, STK17A, PIM2

Column: 41598_2021_94564_MOESM2_ESM.csv--4
Caption: when dependence penalty was incorporated and not incorporated into the overall cost function (Fig. **S2**)  Supplementary Table S1
Genes (24): ABL2, EPHB2, TNK1, ITK, CAMK1D, MUSK, AKT1, BMPR2, TEC, RET, NEK1, MERTK, CSNK1D, DMPK, AURKC, ROS1, NUAK2, MAP4K4, MKNK1, FGFR1, CDC42BPG, SIK2, FYN, MAPK15

Column: 41598_2021_94564_MOESM2_ESM.csv--5
Caption: when dependence penalty was incorporated and not incorporated into the overall cost function (Fig. **S2**)  Supplementary Table S1
Genes (22): MARK2, STK11, EPHB1, PTK2, EGFR, SLK, AURKA, NTRK3, LATS1, STK3, PAK1, MAP3K10, AAK1, MELK, CSK, NEK5, AURKB, RIOK1, CLK4, DAPK3, PDPK1, FGFR3

Column: 41598_2021_94564_MOESM2_ESM.csv--6
Caption: when dependence penalty was incorporated and not incorporated into the overall cost function (Fig. **S2**)  Supplementary Table S1
Genes (29): MYLK4, MAP3K4, COQ8A, DYRK1B, ZAP70, BMP2K, LCK, SRC, RAF1, CSNK2A1, CSF1R, FLT3, BRAF, PHKG2, TGFBR2, PKN1, CAMK2A, LATS2, CSNK2A2, EPHA2, MAPK10, TEK, STK32B, STK24, ACVR1B, DDR1, CDK14, TNNI3K, CLK2

Column: 41598_2021_94564_MOESM2_ESM.csv--7
Caption: when dependence penalty was incorporated and not incorporated into the overall cost function (Fig. **S2**)  Supplementary Table S1
Genes (27): EPHA8, CDK2, ACVR2A, TIE1, TGFBR1, TLK1, EPHA5, TNK2, TLK2, EPHB3, STK36, IRAK3, PIM3, CDK9, MAP3K20, ALK, INSR, TESK1, STK33, FGR, MKNK2, EPHA1, BMPR1A, FES, CAMK1, CAMK1G, CLK3

Column: 41598_2021_94564_MOESM2_ESM.csv--8
Caption: when dependence penalty was incorporated and not incorporated into the overall cost function (Fig. **S2**)  Supplementary Table S1
Genes (15): MET, RIPK1, NTRK1, SRPK1, CIT, GSK3A, INSRR, PAK4, NEK9, MYLK2, RIPK2, ANKK1, ACVR2B, DAPK2, MAPK8

Column: 41598_2021_94564_MOESM2_ESM.csv--9
Caption: when dependence penalty was incorporated and not incorporated into the overall cost function (Fig. **S2**)  Supplementary Table S1
Genes (24): NTRK2, MAP4K5, CAMKK2, CDK8, CDK17, CSNK1A1L, DDR2, PAK6, PKMYT1, CDK11B, EPHA6, DCLK3, EPHA4, FLT4, PAK2, BMX, SRPK2, CDK7, MAP3K11, CDK11A, CSNK1E, MST1, COQ8B, TXK
